Gene lists read by software from the paper's tables and supplementary files (Rummagene). Names were converted to human gene symbols, whatever the organism studied; row order is not kept.

Genes (7): CD69, CTLA4, ENTPD1, KLRG1, TIGIT, TNFRSF18, TNFRSF4
Column: 41467_2021_22885_MOESM3_ESM.xlsx-FigS6-Tumor

Paper: PMC8113440
